Gene lists read by software from the paper's tables and supplementary files (Rummagene). Names were converted to human gene symbols, whatever the organism studied; row order is not kept.

Genes (40): ACSL4, AGTR2, AP1S2, ARHGEF6, ARX, ATRX, BRWD3, CASK, CC2D1A, CDH15, CRBN, DLG3, DOCK8, FGD1, FTSJ1, GDI1, GRIK2, HUWE1, IL1RAPL1, KIRREL3, MAGT1, MBD5, MECP2, NLGN4X, OPHN1, PAK3, PQBP1, PRSS12, PTCHD1, RPS6KA3, SHANK2, SHROOM4, SLC6A8, STXBP1, SYNGAP1, SYP, TRAPPC9, TSPAN7, TUSC3, UPF3B
Column: fped-02-00121.nxml--Gene
Caption: (30), 43 were represented within this dataset, i.e., represented on the mouse Affymetrix Gene **1**  List of non-syndromic intellectual disability (NS-ID) genes expressed in immature excitatory neuronsACSL4AFF2/FMR2AGTR2AP1S2ARHGEF6ARXATRXBRWD3CASKCC2D1ACDH15CRBNDLG3DOCK8FGD1FTSJ1GDI1GRIK2HUWE1IL1RAPL1JARID1C/KDM5CKIRREL3MAGT1MBD5MECP2NLGN4XOPHN1PAK3PQBP1PRSS12PTCHD1RPS6KA3SHANK2SHROOM4SLC6A8STXBP1SYNGAP1SYPTSPAN7TRAPPC9TUSC3UPF3BZNF41/zfp27 56%ZNF674/zfp182 56%ZNF711/zfp711 98%ZNF81/zfp160 47.4%

Paper: PMC4227491
